Paper: PMC6371858
Source: Rummagene, which extracts columns of genes from supplementary tables. Genes are given as human symbols even where the study used another organism, and not in the table's order.

Column: Data_Sheet_1.docx-0-Gene
Caption: epithelial cell lysates probed for IL-1β protein expression by Western blotting (Figure 3G and **Supplemental Figure 1**)  Click here for additional data file
Genes (6): NLRC4, H3-3A, NLRP3, NLRP1, IFI16, IL1B
